Gene lists read by software from the paper's tables and supplementary files (Rummagene). Names were converted to human gene symbols, whatever the organism studied; row order is not kept.

Genes (19): C8G, CPA2, CPB2, CST4, ITGA2B, KCNH5, KLK4, KRT79, LACRT, LCE2B, LCE2C, LIMS4, LOC107984156, RPS6KA1, SDR9C7, SLC46A2, SMDT1, SNAP25, YWHAE
Column: pathogens-13-00510.nxml-Table_2-Gene_ID

Paper: PMC11206334
